Gene lists read by software from the paper's tables and supplementary files (Rummagene). Names were converted to human gene symbols, whatever the organism studied; row order is not kept.

Genes (76): SARDH, HAVCR2, MTHFD1, TNFRSF9, STAT3, AFAP1L2, BST2, SNX9, LAG3, ICOS, ID3, CD38, UBE2F, CXCR6, PRKAR1A, RGS2, RAB27A, LAYN, TRAFD1, VAPA, CD2BP2, LYST, NDFIP2, IFI35, IGFLR1, SYNGR2, PRF1, YARS1, HLA-DMA, HLA-DRA, WARS1, HMGN3, CTSD, ADGRG1, CHST12, GALM, PKM, WHRN, MYO7A, SNAP47, RALGDS, MS4A6A, MTHFD2, VCAM1, TOX, ITGAE, MYO1E, TIGIT, ACP5, CXCL13, TNFRSF1B, CCND2, FUT8, FKBP1A, CREM, CD63, IFNG, IL2RB, PDCD1, PHLDA1, CSF1, DUSP4, RGS1, CTLA4, AKAP5, SIRPG, PARK7, CCL3, ITM2A, PRDX5, CD27, ENTPD1, GZMB, TPI1, NAB1, PRDM1
Column: 41587_2023_1697_MOESM3_ESM.xlsx-Table_S6-Supplementary_Table_6_Tumor-associated_gene_sets
Caption: or RCTD to estimate cell type fractions in A using reference profiles from B; (**2**)  Supplementary Tables 1–9

Genes (327): MTHFD1, ACTN4, CD2, GADD45A, BAX, LGALS3, MAGEH1, IFI44, FAM53B, BATF, APOBEC3C, HERPUD1, LYZ, CUL9, PRF1, GFI1, DNPH1, HS3ST3B1, TNIP3, GNLY, CD83, SMS, CSF1, OAS1, RHOA, CLEC7A, RHBDD2, GATA3, NDFIP2, SYT11, IKZF2, PSMB3, DUSP10, COMMD3, TBC1D4, GBP2, CCND2, SAT1, CLIC1, ITGAE, TNFRSF18, RANBP1, CCL4, ACTA2, CTSA, PIN1, ZFAND5, CFLAR, TXN, IL12RB2, IKZF4, RTKN2, PIM3, CD4, PDIA6, HAVCR2, HSPA1A, NOP10, NCF4, GBP5, GALM, GZMB, WARS1, TRAF1, GNA15, VCP, F5, IL32, UBE2L6, APOBEC3G, BEX3, CYRIB, RPS27L, ACAA2, PKM, TMEM50A, DUSP16, CORO1C, ABI3, IFI6, NAXE, COX6A1, UBL5, MZB1, PGAM1, PHACTR2, CTSC, CORO1B, LAYN, ICOS, ANXA5, PSMB9, CASP1, GSDMD, GPX1, NICOL1, STAT1, PYCARD, CTSD, SELPLG, PIM2, ZBTB38, GDI2, SLC3A2, CD247, ENTPD1, TMED9, LSP1, BTG3, TNFRSF1B, SEC11A, CREB3L2, IL2RB, SLA, CD63, CACYBP, TOX, PTTG1, CD79B, CD177, GTF3C6, CCL3, GABARAPL2, SYNGR2, PHLDA1, SURF4, HTATIP2, NME1, SERPINB9, IFNAR2, BBLN, TNFRSF4, CXCR6, ADAT2, WDR83OS, C3AR1, RAC2, PMVK, UGP2, TFRC, COX8A, XAF1, SLAMF1, POMP, ACP5, ARHGEF6, ETV7, IL12RB1, HLA-DRA, TYMP, SPPL2A, HDIP1, HLA-DPB1, VDR, WDR1, SPOCK2, HPGD, GAPDH, CHMP2A, GNG5, LAPTM4A, PSMD8, RBPJ, ATP6V1E1, BST2, BRK1, SNX9, PRDX5, JAK2, IL1R2, CRADD, CD27, SDC4, CCDC32, CD74, ERI1, EPSTI1, TNIP1, RFX5, PMAIP1, TRAF3, LAG3, HLA-DMA, STARD7, SNX5, NAB1, CXCR3, CD3D, NDUFA13, EFHD2, TRIB1, COX5A, CTLA4, ATP6V1B2, HSPB1, GLRX, LAPTM4B, CARD16, ATOX1, ZBED2, HSPA1B, ACTB, MAP1LC3A, IQGAP1, VDAC1, COX17, CCR5, PFDN2, SH2D2A, HIKESHI, FDPS, ARID5B, AKIRIN2, MX1, NINJ1, PARK7, GCNT1, HLA-DQA1, LAP3, PTMS, SOX4, FOXP3, EED, S100A4, TNFSF13B, CD59, SIT1, CADM1, REL, DUSP4, IL2RG, FKBP1A, NDUFS6, FAS, ICA1, JPT1, PTPN7, NEDD9, THADA, BSG, MAP2K3, IFI27L2, GEM, PHPT1, CTNNA1, MGAT1, CD7, ASB2, ISG15, NDUFC1, CCR8, CKLF, ZC2HC1A, RHOC, MT2A, NINJ2, NAMPT, SAMD9L, ANKRD10, IFI35, CALM3, RALY, LY6E, PRDX1, TIGIT, PPM1G, LGALS1, FANK1, BCL2L1, PSME2, TPI1, SEC14L1, CXCL13, KCNN4, IL2RA, IL21R, PCED1B, LAIR2, MPLKIP, CD82, RGS1, MYL6, DYNC1I2, SOD1, EBI3, TAP1, ZBTB32, VAMP8, VAMP5, PSMB8, OTUD5, PHTF2, ARPC1B, ACOT9, MYO1G, SEC11C, PFN1, HLA-A, UTS2, CIAO2B, PRDM1, NRBP1, SUMO2, CNIH1, SLC43A3, STAM, CD70, TANK, HLA-DRB5, SIRPG, IL1R1, VAV3, IGFLR1, SPATS2L, UCP2, ELOB, PSMA7, RHOG, GK, TPP1, CD80, UBC, HLA-DPA1, TNFRSF9, CST7, HLA-DRB1, ENO1
Column: 41587_2023_1697_MOESM3_ESM.xlsx-Table_S6-Unnamed_1
Caption: or RCTD to estimate cell type fractions in A using reference profiles from B; (**2**)  Supplementary Tables 1–9

Genes (114): ZNF683, CCL5, ARPC4, CCND2, COTL1, CD274, CD3D, CD2, CD8A, LCK, KRT86, CLEC2B, SYNGR2, CTSA, CKLF, HLA-DRB1, SAMSN1, GZMH, HSPB1, KIR2DL4, PSME2, BLOC1S1, TNFRSF18, CXCL13, APOBEC3G, GNLY, IDH2, PRF1, CCL4, SLA2, CTSC, GBP5, CD8B, PGK1, NDUFB2, PFN1, CTSD, PDIA6, LSP1, MYL6, ALOX5AP, APOBEC3C, FKBP1A, IFITM2, CORO1A, LY6E, MX1, RPS4Y1, SCAMP2, ID2, PDCD1, ACTR3, SH3BGRL3, MAP2K3, LSM2, CLIC3, IFI6, ATP5MC3, HOPX, SIRPG, HLA-DRA, IL2RG, S100A4, HAVCR2, VCAM1, HMGN2, MTHFD2, SNRNP25, CD63, SLC27A2, CHST12, PDIA3, CD82, GBP2, DRAP1, CXCL10, CD38, GAPDH, NKG7, GZMA, ISG15, LAYN, TPI1, NAMPT, CTLA4, PTMS, ARPC2, ACTG1, TNIP3, KLRD1, GPR25, CD7, SH2D2A, GZMB, PHLDA1, IFNG, ACP5, CD74, CXCR6, RBPJ, CD9, CLIC1, TNFRSF9, CFL1, TYMP, MSN, OAS1, ACTB, CTSW, CCL3, LAG3, FASLG, ITGAE, CKS1B
Column: 41587_2023_1697_MOESM3_ESM.xlsx-Table_S6-Unnamed_2
Caption: or RCTD to estimate cell type fractions in A using reference profiles from B; (**2**)  Supplementary Tables 1–9

Genes (499): TBC1D2, SDSL, CALU, DHRS3, CD9, COMT, PRDX4, IFI35, PMP22, HAMP, DOCK4, GADD45G, LEPROT, MGLL, CD81, MT2A, SLC40A1, GM2A, PTAFR, ADAM9, GRINA, MX1, BST2, GRN, FCGRT, ICAM1, CCL13, TPP1, TMEM59, RIN2, ADORA3, AMDHD2, CCL4, PSAP, SOCS1, VOPP1, PSMB5, CXCL2, NOP10, TSC22D1, CD14, SLAMF7, TNFAIP2, EPSTI1, CCR1, USF2, NAA20, TMEM37, SLCO2B1, VSIG4, AP2A2, LGALS3, GYPC, DMXL2, ACP5, TMIGD3, HSD17B14, ATP6AP1, TGM2, ASAH1, IGF2R, SCD, PLEKHO2, GCHFR, S100A11, FUCA1, TGFBI, PPIC, GALM, SGPL1, TMED10, IQGAP2, NPL, RILP, NUCB1, ABHD12, OPTN, NCEH1, SLC15A3, FEZ2, RNF130, EGR1, LRP1, MMP14, PILRA, NPC2, DNAJC5B, PGD, CCL3L3, SLC29A1, MGST3, MESD, LGALS3BP, IFI27, VMO1, TUBA1C, IL4I1, PRXL2A, FCER1G, LAMP1, MITF, MS4A6A, CES1, GIMAP5, VKORC1, FCGR1A, HLA-DMA, CCL5, OS9, ADAMDEC1, CD274, OLFML2B, TRIP6, ATP6AP2, MYO5A, HLA-B, PLBD2, TMEM208, PLXDC2, MERTK, CISD2, CNDP2, FTH1, PRDX1, APOC1, RMDN3, GPR34, ANXA4, HLA-DQA1, ARL6IP1, LRPAP1, P4HB, ARHGEF10L, C1QB, NENF, CXCL16, IFIT3, MMP12, SLC43A3, SPARC, PI4K2A, KLHDC8B, STOM, DDRGK1, C1QC, NUPR1, HSD17B4, DBI, CMKLR1, HNMT, KCNMA1, SDCBP, SLC48A1, CCL2, RGS1, PCBD1, AKR1B1, PDXK, SLC7A8, GPR137B, TMEM140, PTTG1IP, OSBPL1A, EPHX1, PEPD, MT1X, SOAT1, FTL, HEXA, IL2RA, MARCHF2, CD84, GLUL, FNDC3B, CHIT1, TPM4, NPTN, SCCPDH, CD209, IFI6, COLEC12, MRC1, DRAM1, TFRC, IGFBP4, HLA-C, SNX2, CD38, CCL3, CLIC4, C3AR1, TLR7, LAMP2, CYP27A1, TNS3, PRNP, LAIR1, CADM1, WIPI1, IGSF6, RCAN1, CORO1B, CD68, BCAP31, NCSTN, HLA-DMB, UBB, ISCU, MGAT4A, GBP1, SLAMF8, NEU1, NCF1, DPP7, P2RX4, CD151, ITPR2, IFI44L, GAL3ST4, CD63, HSD11B1, FABP3, CXCL10, PLAAT4, SDC4, DGLUCY, SDC2, ATP6V1F, NINJ1, IL18BP, SELENOW, RNASE1, FABP4, RTL8C, SDS, APOL1, MS4A4A, FAM20C, CCL8, MPP1, HLA-DRB1, HEXB, HSD3B7, ATOX1, PLTP, ITPA, PLIN2, LILRB4, TFEC, CFD, GNB4, DNASE2, SLC35F6, B3GNT7, SEPTIN11, MARCKS, TMED9, GSTO1, GIMAP4, SLC39A11, SPRED1, KCTD12, CD40, GNPTG, UBD, PIK3IP1, ATF5, SCAMP2, DAB2, RAP2B, SGK1, C3, UGCG, CXCL3, HAVCR2, TMBIM1, LPL, TREM2, GNPDA1, TMEM176B, IFIT1, FMNL2, TMEM51, TMEM106A, SIGLEC1, P4HA1, SNX6, IGF1, MMP9, POMP, CLEC4E, SCPEP1, LILRB5, CTSD, GPX1, IL15RA, FN1, CPM, CYFIP1, LY96, HLA-DRA, SQSTM1, OTOA, NAIP, CALR, CRTAP, GLMP, ABCA1, GNS, TNFSF13, CD59, CTSH, FCGR3A, CD74, HLA-DQB1, FCGR2A, ATP6V1E1, MAF, NRP1, TTYH3, CXCL9, CXCL1, CTSB, PDK4, TMEM86A, FOLR2, B2M, ATP6V1C1, GPX4, SCARB2, SDC3, SPP1, SELENOP, CREG1, ENPP2, TCN2, COA6, RPS27L, FKBP15, SERPING1, IDH1, CCL4L2, SNX10, IFI44, PLD3, C1orf54, RBP1, ENPP4, MT1G, APH1A, PTMS, HMOX1, LHFPL2, NR1H3, FUCA2, CBR1, WASHC2C, PDZD11, ENG, MFSD1, OLFML3, AKR1A1, SLC1A3, SQOR, TNFSF13B, CTSA, RASSF4, ACP2, IL32, APOE, ATP6V0E1, RGL1, ACAT1, RALGDS, PLXND1, SLC31A1, CXCL8, SLC2A5, CHID1, CANX, ATP6V0B, CTSL, TXN, MRPL40, CD163, A2M, CAPG, SIRPA, APOC2, BLVRA, FAM20A, GPNMB, ARSA, RHOQ, MYDGF, LIPA, PEBP1, NTAN1, TYROBP, VAMP5, CHI3L1, BRI3, IFIT2, JUN, HMGCL, GPX3, ITGB5, SPATS2L, TSPAN4, STAT1, VAT1, TAPBPL, MMP19, GAA, CALM3, TMBIM6, ARPIN, NPC1, CCL18, RARRES1, FRMD4A, CTSZ, OAS2, S100A13, LY6E, APLP2, HLA-A, ST3GAL1, ANXA2, OSTM1, RDX, SOD2, SPPL2A, ALDH1A1, PLAU, CYB5A, MARCO, GATM, DTX2, GBP5, LGMN, MSR1, TM2D2, RPS19BP1, TIMP2, HSPB1, EPAS1, UNC93B1, PLA2G7, DNPH1, UQCR10, QKI, NRP2, CSTB, AZI2, SLC25A24, FCHO2, SCARB1, MAFB, IL6, ECM1, CD276, SMS, AP1B1, CD72, APOL6, ACE, SNX24, SLC38A6, SMPDL3A, FABP5, BLVRB, CD164, BHLHE41, RRAGD, FPR3, PDE4DIP, C1QA, CXCL11, CTSC, SAMD9L, MRPL34, INHBA, ARHGAP18, MDH1, STAB1, LAPTM4A, TMEM176A, LAP3, VEGFB, RAB13, ISG15, IMP3, CLTA, GPR84, ADAP2, C2, ABCG1, LMNA
Column: 41587_2023_1697_MOESM3_ESM.xlsx-Table_S6-Unnamed_3
Caption: or RCTD to estimate cell type fractions in A using reference profiles from B; (**2**)  Supplementary Tables 1–9

Genes (37): VOPP1, HSPA8, GZMB, VIM, CD44, WDFY4, KLF6, ITGB1, CAPN2, PYCARD, MCL1, CXCR3, SASH3, TYMP, LGALS1, TXN, S100A11, LMNA, LY96, HCST, SIT1, SSPN, CCR7, ANXA2, B2M, HLA-B, RUNX3, S100A10, MARCKS, HSPA1A, P2RY8, S100A6, ARHGAP9, SQSTM1, S100A4, CD27, SRGN
Column: 41587_2023_1697_MOESM3_ESM.xlsx-Table_S6-Unnamed_4
Caption: or RCTD to estimate cell type fractions in A using reference profiles from B; (**2**)  Supplementary Tables 1–9

Genes (25): TMSB4X, FTH1, TNFRSF1B, LILRB1, CFL1, GPR183, S100A10, PIK3R5, PFN1, LAPTM5, ARID4B, YBX1, CXCR4, DUSP2, CORO1A, PTPRC, BTG1, HCK, ACTB, ARPC1B, LRRFIP1, PLEK, SRGN, PTMA, COTL1
Column: 41587_2023_1697_MOESM3_ESM.xlsx-Table_S6-Unnamed_5
Caption: or RCTD to estimate cell type fractions in A using reference profiles from B; (**2**)  Supplementary Tables 1–9

Genes (324): EIF2S3, RPL12, ALG13, TMEM71, RPL31, ATM, EPB41, TAGAP, BEX2, SERINC5, PRKX, SMDT1, RPL41, RPS21, RPS16, TXNIP, C1orf162, RPS27, RACK1, SATB1, SC5D, PARP8, RPL21, DHRS3, STK38, USP53, C1orf56, RASGRP2, ZFP36L2, RPS13, TMEM204, RPL23, CD48, PASK, GIMAP4, CYTH1, PPP2R5C, OSBPL8, RPL6, STK17A, EIF4A2, IRF2BP2, RPS10, TNRC6B, CD40LG, GIMAP7, RPS23, MCUB, SSR2, RPS6, MAL, RNF125, RBL2, LPAR6, IMPDH2, EEF1A1, CMPK1, ANK3, ANXA1, BNIP3, RPL36, GLIPR1, RPL38, ZNF831, PPP1CB, TPT1, ZBTB20, RPSA, GZMK, TNFAIP8, PIK3R1, GIMAP5, RPL32, CD55, RPL24, RPL3, CD6, CLEC2B, NACA, ZC3HAV1, RPL13, LITAF, MBP, EEF1G, ITM2B, NPM1, EML4, THEMIS, RPS8, TNFSF8, FXYD5, FAU, ITK, CD69, RPL15, ANKRD55, RPLP0, ORAI2, FOXP1, RPS18, ARL4C, RPL8, ITGA6, FKBP5, APBA2, KLRB1, PTGER2, H4C3, ATXN7, ATP1A1, DENND4A, TXK, RPS5, FTH1, RPL27, SCML1, FYB1, TUT4, AREG, EEF1B2, TLE4, RNF138, PABPC1, RIPOR2, LEF1, PFDN5, NOSIP, RPS6KA3, LY9, TGFBR2, EIF1, ICAM2, RGL4, SELL, TMEM243, RPL27A, HECA, ARHGAP15, RPL37, ZFP36, UBA52, MPP7, TRAT1, DGKA, SH3BP5, RPS4X, ADD3, CALM1, BTF3, PITPNC1, RPL14, PNRC1, RPL23A, CAMK4, RPL10A, TLE5, FAM177A1, TOMM7, NR4A2, EIF3E, GPR171, SCML4, LSR, RPS15, ARRB2, TCF7, CMTM8, RPL26, FOS, MYC, RPL29, RAPGEF6, SUN2, CHMP1B, RPL18, RPL37A, LEPROTL1, NMRK1, BTG2, FBL, PDE3B, SSB, RPL7, FAM117B, LDLRAP1, RPS20, GPR65, XBP1, NELL2, ALKBH7, SOCS3, SOD2, MYADM, ANKRD12, GIMAP2, CCR4, RNASET2, TUBA4A, OAT, MGAT4A, CXCR4, EIF3L, EIF4B, IL7R, BACH2, PRKCA, KLF3, RPL18A, S1PR1, RPS27A, P2RY8, ABLIM1, GPR183, RPL5, CFAP36, GADD45B, EVI2B, TC2N, PRMT9, TMEM123, RPLP1, UXT, BTG1, DSTN, RPL30, RPL36A, LDHB, INPP4B, RPS7, SESN1, PDCD4, TESPA1, SMCHD1, RGS14, RALGAPA1, RBMS1, CCR7, FLT3LG, CITED2, EIF3F, SARAF, PLAAT4, PTGER4, PER1, CRBN, ZNF430, FCMR, RAP2B, RPLP2, LYAR, CCND3, RPL35, AQP3, RPL13A, SKIL, RPL34, PPP1R16B, CD28, RGCC, RPS28, CDC42SE1, MARCKSL1, RPS29, RPL7A, RPS14, RPS9, AP3M2, JUNB, P2RY10, RPS12, TRAF3IP3, RASA3, STOM, FKBP11, NUCB2, IKZF1, CD44, RPL11, RPS3, BCL11B, EEF2, PLAC8, RPL10, CDC14A, SORL1, RPL39, RPS24, EEF1D, RPL19, IER2, RPS11, RPS2, USP36, NOP53, RPS17, RPL17, EIF3H, ZNF331, ITGB7, RPS15A, C16orf54, DDX3X, YPEL5, RPL35A, EEIG1, MECP2, RPS25, TOB1, C6orf62, RPL4, RSL24D1, RPL9, SF1, SH3YL1, RPS19, RPS3A, GIMAP1-GIMAP5, FOSB, ARHGAP5, KLF2, RPL28, SLC2A3, RPL22, GIMAP1
Column: 41587_2023_1697_MOESM3_ESM.xlsx-Table_S6-Unnamed_6
Caption: or RCTD to estimate cell type fractions in A using reference profiles from B; (**2**)  Supplementary Tables 1–9

Genes (114): CXCR4, RPL6, RPS12, PABPC1, KLRG1, RPL27, MT-ND2, JUNB, LYAR, MT-ND3, SLAMF1, ANKRD44, RPL13, CSDE1, STT3B, RPS3A, CD28, GZMK, RPS15A, PDCD4, RPL14, DOCK10, THEMIS, P2RY10, PIP4K2A, RPS29, STAT4, BTLA, NCR3, FAM177A1, MT-CO3, RPL30, RPL41, IQGAP2, TXNIP, RPS6, SNRK, PYHIN1, MT-ATP6, SH2D1A, PLEK, OGA, RPS25, RPS16, SLAMF6, RPL18A, GPR183, RPL10A, CLDND1, LMNA, ZNF831, RPS15, TRAT1, ATM, PVRIG, RPLP2, SARAF, RPS11, SRSF5, RPL23, MGAT4A, MT-ND1, RPL36, WIPF1, CCR7, RPL37, RPL18, TC2N, RPL34, EOMES, RPS20, RPS18, OFD1, PIK3R1, NAA50, FOS, RPL23A, RPL21, RPL3, RPS13, TPT1, LTB, RBL2, LY9, RPS28, RPS14, MT-CYB, RPL32, RPS21, RPS3, RPL35A, RPL27A, UBA52, RPS27, KLF2, RPLP0, RPL5, RPS27A, RPL26, EEF1A1, FCRL3, PPP2R5C, IL7R, SORL1, CD44, RPL13A, RPL38, FCMR, PTPRC, BTG1, TCF7, RPS8, KLRB1, RPL31
Column: 41587_2023_1697_MOESM3_ESM.xlsx-Table_S6-Unnamed_7
Caption: or RCTD to estimate cell type fractions in A using reference profiles from B; (**2**)  Supplementary Tables 1–9

Genes (498): H3-3B, RPL13A, IRF4, RPL30, PTEN, ATG3, RHOF, MYD88, BTG1, RPS15A, CCNI, RPL23A, BAZ1A, RPL34, LDLRAD4, ARF5, RARA, UNC119, NAAA, ADGRE5, RBM5, PTP4A3, RPL32, BBX, ARHGAP9, EHD1, RPL12, EIF4H, FCER1A, PIM1, JOSD1, RPS5, DDX5, ARHGAP30, PID1, PARM1, RPL36, PRKCB, RPS18, RPL28, RPL13, RPL24, LILRA2, MAP2K3, MXD1, ERICH1, RPL26, CYRIA, PTPN6, KCNK6, INSIG1, SRRM2, DDX21, RSL24D1, RPL15, CD1B, S100A6, NDUFA10, RPSA, PLD4, ATP5MC2, RBMX, TET2, AMPD2, NOP53, TKT, MARCKSL1, SLC2A14, S100A4, TRAF1, CSK, SUPT4H1, RPL36AL, DENND4A, RPS26, EEF2, EEF1A1, CNN2, MOB3A, EREG, OGFRL1, EIF3G, POLR1F, SYAP1, RPL5, SRSF6, EIF3M, MZT2B, RIPOR2, CREM, PHF20, BIRC3, TIMP1, FGR, HNRNPD, BOD1L1, CBX6, RPS7, IMP4, VMP1, RPS15, EPM2AIP1, FBL, TRA2B, SERPINB9, RPL36A, CCR2, EEF1B2, PPA1, CCNL1, WAS, SLC38A1, IL17RA, COTL1, NACA, NR4A3, FXYD5, RPS3, TUBA4A, TMPO, PIP4K2A, KIF22, POLR1D, RPL35, LCP1, SNU13, EIF1, SNX17, RPL4, CPPED1, IL16, PTPN7, LGALS2, LRRFIP1, BACH1, SLC25A3, RPS10, NEDD9, SLC25A6, SRSF3, SRSF7, CD48, LFNG, ADAM19, SMCHD1, PPP1R14A, CCNH, ARHGAP15, CIB1, MYO1F, RPLP2, FRAT2, CHD1, GPAT3, RPL37A, ARID3A, RYBP, CNOT7, CMTM6, CSRNP1, ADA, BID, VASP, METTL9, MSN, HNRNPDL, ZNF106, RACK1, PPIF, IL1B, NKTR, STK17B, RPS2, RPL10A, BABAM2, BCL2A1, JMJD1C, VDR, RPS3A, TACSTD2, RPL27, YPEL5, NHP2, ELF2, FGL2, EIF5, RNF166, SUSD3, ELOVL5, RASSF2, IL27RA, TOB1, SEPTIN6, WAC, SATB1, SERPINB1, CXCR4, RPL17, JARID2, POU2F2, HNRNPA1, MAPKAPK3, RXRA, RPL18, VEGFA, CCND3, RPL22, FCN1, ZNF90, BTK, KDM7A, FLNA, TOMM7, RBM23, PTPRE, RPL27A, RPL7, NKRF, CLEC5A, PTPRC, RNF139, KMT2E, FDFT1, RGS18, RPL31, CTDSP2, BIN2, HMGB2, BLOC1S6, PRELID1, MYO1G, IER5, PTRHD1, CORO1A, CST7, RUNX3, DDIT4, SH3KBP1, GAPT, BTF3, RPL9, C8orf33, RPL37, LILRA5, RASGRP2, CYTIP, RPS13, RPL8, CFP, FMNL1, MRPL21, CSNK1A1, RPS27, MAP3K8, RBM39, IL1R2, RPS14, FPR2, DDX39A, YWHAZ, RSRP1, CD1D, STK38L, RPS20, FPR1, CCND2, STAT6, ARHGAP45, SAMSN1, STXBP2, ARL6IP4, RGS19, PHB2, CCDC69, ITGA4, CD300E, HCLS1, CDKN1B, RPS24, CELF2, ANAPC16, TAF7, HACD4, AREG, LILRA1, RAC2, NR4A1, RGS2, APOBEC3A, TAMALIN, SLC2A1, PLP2, RPS17, CYFIP2, MCL1, CAMK1, NLRP1, TES, IKZF1, RPS25, SLC7A5, CCNDBP1, REL, SFPQ, MFNG, RPL41, MBD2, SSH2, CKLF, PTMA, USP3, ARHGEF1, ARL4A, ACAP1, UBA52, PRAM1, SERP1, ETV3, RPS4X, RPS16, TOB2, STX11, BCL3, EIF3F, RPS9, TMEM154, CEACAM4, AGO2, CD1C, SLC2A3, RPL29, PTP4A2, IDH3G, TNFRSF1B, PABPC1, OXA1L, RPL7A, SLC25A37, CKB, RPL11, MTPN, RPL19, RPS21, RBM3, GLIPR1, HPRT1, TMA7, ITGAL, EZR, RPL18A, RPS23, MYH9, SNRPB, GNG2, RILPL2, GPR183, GDI2, RPS19, DIAPH1, EIF3H, H3-3A, OSBPL8, PPM1N, DUSP4, ETS2, ETF1, RPS12, RPS29, UBE2D2, SELPLG, KDM6B, RPL35A, ATP2B1, CDKN1C, TSC22D3, NFKBIZ, SYF2, EIF3E, COMMD6, RPS8, FYN, CAP1, PKIB, MAT2A, PSTPIP1, PGAM1, SPN, PAG1, CAT, MIDN, FOSL2, GPBP1, TSPAN32, EIF3L, RPL14, JAML, ATP1A1, CSTA, PIK3R5, CX3CR1, AP2A1, RPS11, HNRNPA3, RIN3, RBM25, TMEM71, CCT6A, NBEAL1, LIMD2, PNISR, AKNA, GABARAPL1, RPLP0, RPS27A, SHKBP1, RPS28, NAP1L1, AP1S2, LYST, LTB, RPL23, SRSF2, G0S2, TESC, HAPSTR1, IMPA2, RPL39, ARPC4, TRAF3IP3, RPL3, PRPF38B, HSD17B10, PLAUR, ACAA1, HDAC1, ZC3H12A, CIRBP, DDX46, RNF11, HIGD2A, CLEC10A, CAPN2, MAPK1, CD55, LSP1, NFKBID, ICAM3, PAK1, RPS6, RASSF5, ADGRE2, RNF149, BZW1, PGK1, STK4, SYNE3, RPL10, PLAC8, EVI2B, S100A8, CD1E, RPL21, MYADM, SEPTIN9, CDC42EP3, EEF1D, FGD3, NDRG2, SELL, RLIM, NAMPT, RPL6, PPM1F, GMFG, IFITM2, UBXN1, SNX20, EIF4B, NFAT5, MALT1, RIPK2, RPS6KA3, VCAN, TTC19, CDKN1A, FAU, CD52, ZNF207, S100B, S100A12, TUBA1A, RPL38, SNAI1, LST1, OXSR1, RHOC, NDEL1, PPP1CB
Column: 41587_2023_1697_MOESM3_ESM.xlsx-Table_S6-Unnamed_8
Caption: or RCTD to estimate cell type fractions in A using reference profiles from B; (**2**)  Supplementary Tables 1–9

Genes (38): CD22, STAG3, CD72, FCMR, MARCKSL1, PLEKHA2, NIBAN3, RPL18A, SEPTIN1, FCRLA, TNFRSF13C, TMEM123, CR2, TCL1A, VPREB3, IRAG2, BLK, CD52, BTG1, HLA-DPA1, MS4A1, CD79B, FOXP1, CD79A, PHACTR1, P2RX5, YBX3, RHOH, IL4R, HLA-DMA, FCRL1, PIK3IP1, RPL37, CD19, LAPTM5, PAX5, FCER2, CHMP1B
Column: 41587_2023_1697_MOESM3_ESM.xlsx-Table_S6-Unnamed_9
Caption: or RCTD to estimate cell type fractions in A using reference profiles from B; (**2**)  Supplementary Tables 1–9

Genes (25): SPCS3, CD27, IGLL1, DERL3, KDELR1, JCHAIN, MEI1, NUCB2, STAP1, KCNN3, CPNE5, ABHD3, CRELD2, AMPD1, IFT20, TNFRSF17, MZB1, ITM2C, TXNDC15, IGLL5, SDC1, SELENOM, XBP1, POU2AF1, FCRL5
Column: 41587_2023_1697_MOESM3_ESM.xlsx-Table_S6-Unnamed_10
Caption: or RCTD to estimate cell type fractions in A using reference profiles from B; (**2**)  Supplementary Tables 1–9

Paper: PMC10635828
